Source: Rummagene, which extracts columns of genes from supplementary tables. Genes are given as human symbols even where the study used another organism, and not in the table's order.

Genes (9): ARID4B HMGA1 KAT2A LCLAT1 LPIN1 MRPL11 PAICS TCOF1 TP53INP2
Column: 12276_2024_1320_MOESM2_ESM.xlsx-Table_S5-Unnamed_150

Genes (9): CDH13 FXN HEYL IFNGR2 LRAT MCM5 PDHA1 SS18 STAG1
Column: 12276_2024_1320_MOESM2_ESM.xlsx-Table_S5-Unnamed_151

Genes (9): HK2 ID2 LUC7L3 MAOA MRPS12 NQO1 RAP1GDS1 SKP1 TRAIP
Column: 12276_2024_1320_MOESM2_ESM.xlsx-Table_S5-Unnamed_152

Genes (9): CBX3 CEL COX10 MED14 PPM1D PPP1CA PRMT5 PRNP RBX1
Column: 12276_2024_1320_MOESM2_ESM.xlsx-Table_S5-Unnamed_153

Genes (9): BLVRA CUL5 NAGS NME1 PLK1 PSEN2 RHOT1 SPTBN1 TCF7L2
Column: 12276_2024_1320_MOESM2_ESM.xlsx-Table_S5-Unnamed_154

Genes (9): ACAA1 ARRB1 DAPK2 DDX39A PC PHB1 SERINC1 SRSF2 WWTR1
Column: 12276_2024_1320_MOESM2_ESM.xlsx-Table_S5-Unnamed_155

Genes (9): ACADSB BCAR3 BMPR1B LFNG LSP1 MARCKS MCM4 PDK2 XPO1
Column: 12276_2024_1320_MOESM2_ESM.xlsx-Table_S5-Unnamed_156

Genes (9): CDK4 HNRNPD LDHB PBK PDP2 PRKCA RDH11 SLC6A8 THBS1
Column: 12276_2024_1320_MOESM2_ESM.xlsx-Table_S5-Unnamed_157

Genes (9): DTX2 DUSP2 ENO2 FNTA MRPS30 ORC5 PEMT PMS2 REEP1
Column: 12276_2024_1320_MOESM2_ESM.xlsx-Table_S5-Unnamed_158

Genes (9): ACAA1 ASF1A ATP1B1 EIF4A2 HDAC1 MYBBP1A PLD6 SAP30 ST3GAL6
Column: 12276_2024_1320_MOESM2_ESM.xlsx-Table_S5-Unnamed_159

Genes (9): ACAA2 BDH2 EXOSC8 FBXW11 KATNA1 PNPLA4 SH2B1 UBE2D3 UTP20
Column: 12276_2024_1320_MOESM2_ESM.xlsx-Table_S5-Unnamed_160

Genes (9): ACADL HNRNPD JAG1 LTBP2 MLH1 MYBPC3 PRMT3 RRM2B SLC25A12
Column: 12276_2024_1320_MOESM2_ESM.xlsx-Table_S5-Unnamed_161

Genes (9): ACADM FARSA ITGA7 NOTCH3 NUP107 POLA2 RHOA RXRB TIMM50
Column: 12276_2024_1320_MOESM2_ESM.xlsx-Table_S5-Unnamed_162

Genes (9): ACOT8 HIRA MAP3K6 MRPL34 NOTCH2 ORC2 SGPP2 SPTAN1 TGFBR1
Column: 12276_2024_1320_MOESM2_ESM.xlsx-Table_S5-Unnamed_163

Genes (9): ACOX1 APH1A HIF1A ISCA1 LAS1L SMAD7 SORBS3 SPTLC2 TP53
Column: 12276_2024_1320_MOESM2_ESM.xlsx-Table_S5-Unnamed_164

Genes (9): ACSL1 HES1 MRPL35 PC PUS1 SULT1A1 SYNCRIP TFRC TGFB1
Column: 12276_2024_1320_MOESM2_ESM.xlsx-Table_S5-Unnamed_165

Genes (9): ALDH3A2 CCND1 HMGA1 HSPE1 IDH1 SCD SMURF2 SULT1A2 TLE3
Column: 12276_2024_1320_MOESM2_ESM.xlsx-Table_S5-Unnamed_166

Genes (9): FZD1 GNAO1 HSPA9 MIX23 NUCLEOLIN PSIP1 SLC29A2 SMURF1 SUOX
Column: 12276_2024_1320_MOESM2_ESM.xlsx-Table_S5-Unnamed_167

Genes (9): BMPR2 CPT2 DCTPP1 DDX39A MRPL15 PSEN2 RAD23B STC2 TMEM186
Column: 12276_2024_1320_MOESM2_ESM.xlsx-Table_S5-Unnamed_168

Genes (29): ACAD8 ADCY9 ALDH2 CCL2 CD19 CD28 CFD COL1A1 CYP4A11 E2F2 FN1 FZD7 HLA-A HLA-DRA IDO1 IFNG IL10 MKI67 MRPS15 NKG7 NOS3 PDCD1 SKIL SNAI1 SNRPB SUPV3L1 TBX21 TST VEGFA
Column: 12276_2024_1320_MOESM2_ESM.xlsx-Table_S5-Unnamed_169

Genes (31): ADK ALDH3A2 ARG1 CCL7 CD160 CD274 CD40 CDKN1B COL1A1 COL1A2 DECR1 DTX1 EGF ESCO2 GZMA HLA-B HLA-DRB1 IL2 ITK ITPR3 KDR MRC1 MS4A1 RB1 SKI SNAI2 SORD TGFB1 TOMM70 TSTD1 VEGFB
Column: 12276_2024_1320_MOESM2_ESM.xlsx-Table_S5-Unnamed_170

Genes (31): ACVR1 AK1 BAG1 CCL8 CD244 CD3D CD40LG CETN3 COL1A2 COL5A1 CTLA4 DLL1 ECH1 FLT1 GZMB HK1 HLA-C HLA-DMA HMGN2 IL10 IMP4 MSR1 MTHFD2 PDK2 TCIRG1 TGFB2 TNFRSF13C TNFRSF4 TWIST1 VEGFC VKORC1
Column: 12276_2024_1320_MOESM2_ESM.xlsx-Table_S5-Unnamed_171

Genes (31): ABLIM1 ACAD8 ACTA2 B2M CD163 CD3E CDK2 COL4A1 CR2 CYBB ECI1 ENTPD3 FZD5 GRWD1 HLA-DPA1 ICOS IL21 ISCU LAG3 NCR1 PC PDGFC PMEPA1 PRF1 RRM2B SRSF10 TGFB3 TWIST2 VCAM1 WEE1 XCL1
Column: 12276_2024_1320_MOESM2_ESM.xlsx-Table_S5-Unnamed_172

Genes (31): ACADS ALG1 CCND1 CCR2 CD3G COL3A1 COMT CSF1R CXCL8 ELOVL5 FGF2 GZMK HLA-DPB1 IL22 KLRC2 MAML2 NCOR2 PDCD1LG2 POLR2C POLR2F PRDX4 PTGIS PTGS2 SNRPD1 TAP1 TBX21 TNFRSF17 TNFRSF9 UNG VWF ZEB1
Column: 12276_2024_1320_MOESM2_ESM.xlsx-Table_S5-Unnamed_173

Genes (30): ACOX2 BTLA CASP8AP2 CCNE1 CD27 CDH5 CXCR2 FABP1 FAP GOT2 HLA-DMB IL4I1 KLRK1 MAPRE3 MIF MPHOSPH10 MVK NCOR2 NOTCH1 NQO2 PHF5A RRM2B SERPINE1 STAT4 TAP2 TNFRSF13B VTN XCR1 ZAP70 ZEB2
Column: 12276_2024_1320_MOESM2_ESM.xlsx-Table_S5-Unnamed_174

Genes (28): ACOX3 AURKA CANT1 CD22 CD226 CD80 CDH2 CSF1R FABP2 FASTKD4 FLT1 GNLY HAVCR2 HLA-DQB1 IL12RB2 IL6 JUNB LGALS7 LRP1 MMRN1 NDUFC2 OCEL1 PRKAB1 PSENEN SIGLEC1 SLC19A1 SMARCC1 TAPBP
Column: 12276_2024_1320_MOESM2_ESM.xlsx-Table_S5-Unnamed_175

Genes (23): ACADS ADCY9 AURKB CD248 CD68 CD79A CD86 CSF1 ENG FASLG GZMH HADH HLA-DQA1 LGALS9 MRPS22 MRTO4 PGF SH3BGR SHMT1 SLC12A2 SMAD1 TIGIT WNT5A
Column: 12276_2024_1320_MOESM2_ESM.xlsx-Table_S5-Unnamed_176

Genes (22): ADI1 CD28 CD40LG CD79B CIITA CLEC14A COL6A1 CUL1 CXCL5 E2F1 GNLY HIBCH LAMA3 NOTCH1 NOTCH2 POR PRPS1 SMAD6 STXBP1 TBX21 TMEM97 VSIR
Column: 12276_2024_1320_MOESM2_ESM.xlsx-Table_S5-Unnamed_177

Genes (21): ADK ATP6V0E1 BLK CD5 CD83 COL6A2 DIAPH3 EOMES HMGCL IFNG KDR LAMB3 MMRN2 MYBL2 PARN PPP1R15A RRP9 TNPO2 TSC2 VSIR WNT2
Column: 12276_2024_1320_MOESM2_ESM.xlsx-Table_S5-Unnamed_178

Genes (19): AK1 ANGPT1 BUB1 CD8A CERS2 COL6A3 DTX4 FCRL5 HSD17B11 KIR2DL4 LAMC2 NUP153 PES1 PHYH SMAD3 TGFB1 TGIF1 TNFSF4 TRAT1
Column: 12276_2024_1320_MOESM2_ESM.xlsx-Table_S5-Unnamed_179

Genes (18): ALDH2 ANGPT2 CD8B CXCL12 EOMES FDPS FURIN ICOSLG IDH1 MAP3K20 MPC1 PAX5 PHKG2 PLK1 PSMC3IP SAP30 TFB2M TNC
Column: 12276_2024_1320_MOESM2_ESM.xlsx-Table_S5-Unnamed_180

Genes (17): ADCY9 ALDH3A2 CAMK2B CCNB1 ELN EXOSC5 FBLN1 GPI GZMB HSPA8 ME1 PPARD SMAD3 STAP1 TEK TNFSF9 XRCC6
Column: 12276_2024_1320_MOESM2_ESM.xlsx-Table_S5-Unnamed_181

Genes (16): AFG3L2 ALDH6A1 CD70 COL5A1 EPHB3 FGFBP2 FKBP1A G3BP1 IPO4 KAT2A LUM MAOA MCM2 MGLL PNN VWF
Column: 12276_2024_1320_MOESM2_ESM.xlsx-Table_S5-Unnamed_182

Genes (14): ARSD CDH5 COL11A1 GADD45B HEYL HSD17B10 HUS1 KLRF1 MAP3K7 MCM6 MFAP5 MLYCD NDUFAF4 SULT1A1
Column: 12276_2024_1320_MOESM2_ESM.xlsx-Table_S5-Unnamed_183

Genes (12): ALDH2 APP BCAT2 BMPR1A CASP7 DMD MMP3 NOC4L PCBD1 RBBP7 SH2D1B SKP1
Column: 12276_2024_1320_MOESM2_ESM.xlsx-Table_S5-Unnamed_184

Genes (12): APLNR CANT1 CDS1 CTNNB1 MEIS1 MMP2 MYC NCR3 PDS5B PRDX3 RBX1 RETSAT
Column: 12276_2024_1320_MOESM2_ESM.xlsx-Table_S5-Unnamed_185

Genes (11): CERS2 DPP4 HIPK2 HNRNPU ITGB4 MGST3 NOP56 PDGFRB S100A10 SRM TCF7L2
Column: 12276_2024_1320_MOESM2_ESM.xlsx-Table_S5-Unnamed_186

Genes (11): ARRB1 CERS4 HTRA2 KLF10 MXD3 PA2G4 PDGFRA SOD3 SRSF2 SUCLG1 YAP1
Column: 12276_2024_1320_MOESM2_ESM.xlsx-Table_S5-Unnamed_187

Genes (9): BCKDHA BMP2 COMT FOXO4 GNL3 LFNG MT2A PPP1R8 VNN1
Column: 12276_2024_1320_MOESM2_ESM.xlsx-Table_S5-Unnamed_188

Genes (9): COQ9 EFS EHHADH ENG GSPT1 LRPPRC NOLC1 NUP98 PRKCA
Column: 12276_2024_1320_MOESM2_ESM.xlsx-Table_S5-Unnamed_189

Genes (9): ALDH9A1 APC CDKN2A COX11 DTX2 EWSR1 PFKM RETSAT WDR43
Column: 12276_2024_1320_MOESM2_ESM.xlsx-Table_S5-Unnamed_190

Genes (9): AK2 COL6A2 COX16 ECH1 HADHB KIF5B PPM1A RABEPK ST3GAL6
Column: 12276_2024_1320_MOESM2_ESM.xlsx-Table_S5-Unnamed_191

Genes (9): CIT CTPS2 DTNA ECHS1 FBXW11 MTF2 NOP16 RHOT2 XIAP
Column: 12276_2024_1320_MOESM2_ESM.xlsx-Table_S5-Unnamed_192

Genes (9): ACADS BAX CDH1 DCXR E2F4 FASTKD4 ING3 JAG1 KIFC3
Column: 12276_2024_1320_MOESM2_ESM.xlsx-Table_S5-Unnamed_193

Genes (9): BCL3 CA2 DDX18 DGAT1 ID1 JPT1 MTRF1 NOTCH3 SPARC
Column: 12276_2024_1320_MOESM2_ESM.xlsx-Table_S5-Unnamed_194

Genes (9): DHRS7B GLUD1 HSD17B10 LEFTY2 NIP7 NOTCH2 POP7 PURA SPDEF
Column: 12276_2024_1320_MOESM2_ESM.xlsx-Table_S5-Unnamed_195

Genes (9): ALDH1A1 APH1A CDKN1C ENTPD3 MEIS2 SLN SUPV3L1 SYNCRIP WDR74
Column: 12276_2024_1320_MOESM2_ESM.xlsx-Table_S5-Unnamed_196

Genes (9): ACADVL BYSL EIF2S1 FAAH GRPEL1 HES1 PAFAH1B1 TRIM33 WWTR1
Column: 12276_2024_1320_MOESM2_ESM.xlsx-Table_S5-Unnamed_197

Genes (9): CCND1 CD36 FAH HSD17B4 HSPD1 LYAR PDP1 RAB31 WRN
Column: 12276_2024_1320_MOESM2_ESM.xlsx-Table_S5-Unnamed_198

Genes (9): ADCY9 ALDH6A1 CA4 FZD1 GCAT H2AZ2 PAN2 PLK4 TJP1
Column: 12276_2024_1320_MOESM2_ESM.xlsx-Table_S5-Unnamed_199

Genes (9): ADH1C APOD GDPD1 NOP2 OAT ODF2 PSEN2 SLC20A1 SPC24
Column: 12276_2024_1320_MOESM2_ESM.xlsx-Table_S5-Unnamed_200

Genes (925): AAAS AAR2 ABCE1 ABCF2 ACACA ACIN1 ACLY ACOT7 ACOT8 ACOX1 ACSL3 ADA ADAM8 ADAR ADGRE5 ADPGK ADRM1 ADSS2 AGAP2 AGPS AHSA1 AIMP1 AIMP2 AK6 AKAP8 ALDH18A1 AMPD3 ANAPC16 ANAPC4 ANAPC5 ANAPC7 ANKLE2 ANKRD22 ANKZF1 ANLN ANP32E AOC1 APAF1 API5 APOL2 AQR ARIH2 ARL5B ASCC1 ASCC3 ASNS ATAD2 ATAD2B ATAD3A ATAD3B ATG2A ATP1B3 ATP6AP2 ATR ATXN2L AVL9 B4GALT1 BAZ1A BCCIP BCL3 BIRC2 BIRC6 BMS1 BOP1 BRAP BRAT1 BRI3BP BRIX1 BTAF1 BTF3 BUB3 BYSL BZW1 BZW2 C17orf75 C1D CAD CAPRIN1 CARNMT1 CASP2 CASP3 CASP4 CBLL1 CBX3 CCT2 CCT3 CCT4 CCT5 CCT6A CCT7 CCT8 CD300A CDA CDC123 CDC23 CDC27 CDCP1 CDH3 CDK1 CDK11B CDK2 CDK9 CDV3 CDYL CEBPB CEBPZ CELF1 CENPB CEP131 CEP164 CERS6 CGAS CHCHD2 CHD1 CHEK2 CHERP CHORDC1 CHRAC1 CISD2 CKAP4 CLIC1 CLK3 CLNS1A CLUH CMSS1 COLGALT1 COPS7B CPD CPSF1 CPSF2 CPSF3 CPSF4 CRTAP CRYBG1 CSE1L CSTF1 CSTF2 CSTF3 CTHRC1 CTNNBL1 CTPS1 CTR9 CTSC CUL1 CUL2 CYBA CYBB DAP3 DARS1 DAXX DCAF13 DCAF7 DCK DCUN1D5 DDOST DDX10 DDX17 DDX18 DDX20 DDX21 DDX23 DDX27 DDX39A DDX3X DDX41 DDX47 DDX52 DDX54 DDX56 DDX59 DHCR7 DHFR DHPS DHX15 DHX16 DHX30 DHX34 DHX36 DHX37 DHX8 DHX9 DICER1 DIMT1 DIS3 DNAJA1 DNAJB1 DNAJB11 DNAJC13 DNAJC2 DNAJC7 DNAJC9 DNMT1 DNTTIP2 DPH5 DRAP1 DRG1 DTX3L DTYMK EBNA1BP2 ECPAS EDF1 EED EEF1A1 EEF1B2 EEF1D EEF1G EEF2 EFTUD2 EHMT2 EIF1AD EIF2A EIF2AK2 EIF2B1 EIF2S1 EIF2S2 EIF2S3 EIF3A EIF3B EIF3C EIF3E EIF3H EIF3I EIF3K EIF3L EIF3M EIF4A1 EIF4A3 EIF4B EIF4E2 EIF4G1 EIF4G2 EIF5B ELANE EMC1 EMG1 EPRS1 ERGIC3 ERO1A ESF1 ETV6 EXOSC10 EXOSC2 EXOSC3 EXOSC5 EXOSC7 EXOSC8 EXOSC9 FADS2 FAM111A FAM133B FAM20A FASN FASTKD4 FBXO6 FCER1G FCGR1A FCGR2A FCGR3A FCN1 FEN1 FGR FKBP10 FKBP4 FKBP5 FOXK1 FRYL FUBP3 FUCA2 FXR1 G3BP1 GALNT2 GANAB GARS1 GART GBP1 GBP2 GBP4 GBP5 GCA GEMIN4 GEMIN5 GET4 GFM1 GGH GINS2 GLA GLE1 GLMN GLRX3 GLUL GMIP GMPS GNL2 GNL3 GNPAT GNPNAT1 GOLIM4 GPATCH4 GPKOW GPR180 GRB2 GRPEL1 GRSF1 GRWD1 GSTCD GTF2E1 GTF2E2 GTF2F2 GTF3C4 GTPBP4 HAT1 HAUS3 HAUS6 HCK HEATR1 HELZ2 HK2 HK3 HLTF HMGB2 HMGCS1 HMGN3 HNRNPAB HNRNPC HNRNPF HNRNPL HPRT1 HSP90AB1 HSPA14 HSPA8 HSPD1 HSPH1 HUS1 IARS1 IDO1 IFI35 IFIH1 IFRD2 IGF2BP2 IGF2BP3 IKBIP IL4I1 ILKAP IMP3 IMP4 IMPDH1 IMPDH2 INTS1 INTS10 INTS11 INTS13 INTS14 INTS2 INTS3 INTS4 INTS6 INTS7 INTS8 INTS9 IPO11 IPO4 IPO5 IPO7 IPO9 IQGAP3 ISY1 ITGAM ITGB2 IWS1 JMJD6 JPT1 KDM1A KDM3A KIF11 KIF23 KIF2A KIFBP KNOP1 KNTC1 KPNA2 KPNB1 LAP3 LARP1 LARP4 LBR LDHA LIG1 LIMK1 LRPPRC LRRC59 LSM12 LSM4 LUC7L MAD2L1 MAGED2 MAGOH MAN2A1 MAPK8 MARCKSL1 MAT2A MCM2 MCM3 MCM4 MCM5 MCM6 MCM7 MCMBP MDC1 MED10 MED16 MED18 MED23 MED25 MED31 MEP1A MEPCE MGAT4A MGME1 MIMS1 MINPP1 MKI67 MMGT1 MNDA MOB1B MOSPD2 MOV10 MPHOSPH10 MPHOSPH8 MRPL38 MRPL44 MRPL48 MRPS12 MRPS15 MRPS16 MRPS18C MRPS2 MRPS24 MRPS27 MRPS30 MRPS31 MRPS34 MRPS6 MRPS9 MRTO4 MSH2 MSH3 MSH6 MTHFD1 MTHFD1L MTHFD2 MTREX MYBBP1A MYCBP MYOM1 NAA15 NAA20 NAA25 NAA35 NAA50 NABP2 NACA NADSYN1 NAMPT NAP1L1 NASP NAT10 NAV1 NCAPD2 NCAPG NCAPG2 NCAPH NCBP1 NCBP2 NCF2 NCF4 NCSTN NELFB NELFCD NGDN NIFK NIP7 NKAP NKRF NLE1 NMD3 NME1 NME2 NMI NOB1 NOC2L NOC4L NOL10 NOL11 NOL6 NOL7 NOL9 NOLC1 NOM1 NOP16 NOP2 NOSIP NPLOC4 NPM1 NPM3 NRBP1 NRDC NSDHL NSL1 NSUN2 NSUN5 NT5DC2 NTMT1 NUB1 NUCLEOLIN NUDC NUDCD1 NUDT1 NUFIP2 NUP107 NUP160 NUP188 NUP205 NUP210 NUP50 NUP85 NUP93 NXF1 OAS3 OGFOD1 OGFOD3 OLA1 ORC2 ORC3 ORC5 OSTC OXNAD1 P3H1 P4HA1 P4HA2 P4HB PA2G4 PABPC1 PAICS PAIP2 PAK1IP1 PAPOLA PARP1 PARP12 PARP14 PARP9 PARVG PATL1 PBK PCNA PDCD11 PDCD5 PDRG1 PELO PES1 PFKFB3 PFKP PGM3 PHAX PHF6 PHGDH PIGK PLAU PLAUR PLEK2 PLIN2 PLOD1 PLOD2 PLOD3 PLSCR1 PM20D2 PMPCB PMS1 POLA1 POLA2 POLD1 POLD2 POLD3 POLE3 POLE4 POLR1A POLR1B POLR1E POMK POP4 PPAT PPIC PPIF PPM1G PPP1R10 PPP4C PPP4R3A PPP4R3B PPP6C PPP6R3 PRC1 PREX1 PRIM2 PRKCD PRKCI PRKDC PRMT1 PRMT3 PRPF19 PRPF38A PRPF4 PRPF40A PRPS2 PRRC2C PRTFDC1 PSAT1 PSMA1 PSMA2 PSMA4 PSMA6 PSMA7 PSMB1 PSMB10 PSMB2 PSMB3 PSMB4 PSMC2 PSMC3 PSMC4 PSMC5 PSMC6 PSMD1 PSMD11 PSMD12 PSMD13 PSMD14 PSMD2 PSMD3 PSMD4 PSMD6 PSMD8 PSME1 PSME2 PSME3 PSME4 PSMG1 PTBP1 PTBP3 PTCD3 PTP4A1 PTPN1 PTRH1 PUF60 PUM1 PUM3 PUS7 PWP2 PYCR1 QARS1 QRSL1 RAB5IF RACK1 RAD9A RALGPS2 RAN RANBP1 RANBP2 RANGAP1 RARS1 RAVER1 RB1 RBBP5 RBBP6 RBBP7 RBM27 RBM8A RBPJ RCC2 RCL1 RECQL REXO4 RFC2 RFC3 RFC4 RFC5 RFT1 RHBDF2 RIF1 RIOK2 RIPK2 RNASEH2B RNASEH2C RNF114 RNF20 RNF213 RPAP3 RPF2 RPL21 RPL22 RPL22L1 RPL30 RPL36A RPL38 RPL7L1 RPLP0 RPLP1 RPLP2 RPN1 RPP25 RPP30 RPP40 RPS11 RPS12 RPS13 RPS14 RPS15A RPS16 RPS17 RPS18 RPS2 RPS27 RPS3 RPS3A RPS4X RPS5 RPS7 RRM1 RRM2 RRP1 RRP12 RRP1B RRP36 RRP8 RRP9 RWDD2B S100A12 S100A9 SAAL1 SAMD9L SAP30 SAP30BP SCD SDF2 SEC23A SEC24A SELENON SEMA4B SERPINH1 SET SETDB1 SF3A1 SF3A3 SF3B1 SF3B2 SF3B3 SF3B6 SGPL1 SH3BP1 SHMT2 SKAP2 SLBP SLC12A7 SLC1A5 SLC25A19 SLC25A40 SLC2A3 SLC3A2 SLC4A1AP SLC4A7 SLFN11 SLIRP SMARCA5 SMARCAD1 SMC2 SMC4 SMCHD1 SMG5 SMN2 SMPD4 SMU1 SNIP1 SNRNP200 SNRPA SNRPA1 SNRPB SNRPD2 SNRPG SPATS2 SPOUT1 SRFBP1 SRP54 SRP72 SRPK1 SRPRA SRSF6 SSB SSR1 SSR4 SSRP1 STAT1 STAU1 STEEP1 STIP1 STMN1 STRAP SUMF1 SUPT16H SUPT20H SUZ12 SYMPK SYNCRIP TACC3 TAF15 TAP1 TAP2 TAPBP TARS1 TASOR TBL1XR1 TBL3 TCERG1 TCP1 TDRD7 TEFM TELO2 TFB2M TFCP2 TFRC THOC3 THOC7 TK1 TLK1 TLK2 TMBIM6 TMEM214 TMPO TMX1 TNFAIP3 TNPO1 TNPO3 TOMM40 TOMM6 TOP1 TOP2A TPT1 TRIM28 TRIP12 TRIP13 TRMT10C TRMT6 TRMT61A TRNT1 TRRAP TSLIG2 TSLIG3A TSR1 TTC27 TTI1 TTYH3 TUBA1C TUBB TUBG1 TUSC3 U2AF1 U2AF2 U2SURP UBE2G1 UBQLN2 UBR5 UBR7 UCK2 UHRF1 UHRF2 UMPS URB1 USP10 USP19 USP36 USP39 UTP14A UTP15 UTP18 UTP20 UTP25 UTP3 UTP4 VAV3 VBP1 VIRMA VNN2 VRK1 WARS1 WBP11 WDHD1 WDR12 WDR18 WDR3 WDR36 WDR4 WDR43 WDR5 WDR74 WDR75 WTAP WWP1 XPO1 XPO5 XPOT XRCC4 XRN1 XRN2 YBEY YBX1 YKT6 YME1L1 YTHDF2 ZBED1 ZC3H15 ZC3HAV1 ZMYND8 ZNF217 ZNF346 ZNF592 ZNFX1 ZPR1 ZWILCH
Column: 12276_2024_1320_MOESM2_ESM.xlsx-Table_S9-Unnamed_1

Genes (1088): A1BG A2M AAK1 ABCA1 ABCA8 ABCB1 ABI3 ABI3BP ACAP1 ACAP2 ACE ACP5 ACTR2 ACTR3 ADA ADA2 ADAMTS16 ADAMTS4 ADAMTS5 ADAMTSL1 ADAMTSL2 ADAMTSL4 ADAP2 ADARB1 ADCY7 ADD1 ADD3 ADGRE5 ADH1B ADPRH ADRA2A AFM AGAP2 AGER AHNAK AIF1 AKAP12 AKNA AKR1B1 AKT3 ALB ALDH16A1 ALDH1A1 ALDH1A3 ALDH1L2 ALG2 ALOX15 ALOX5 AMBP AMDHD2 AMOT AMPD3 ANK2 ANKRD44 ANO6 ANXA6 ANXA8L1 AOC3 AOX1 AP1S2 AP2A1 AP2B1 AP2M1 AP5B1 AP5Z1 APBB1IP APBB2 APCS APOA1 APOA2 APOB APOBEC3C APOBEC3G APOBR APOC1 APOC3 APOE APOH APOL2 APOL3 ARHGAP15 ARHGAP17 ARHGAP18 ARHGAP25 ARHGAP27 ARHGAP30 ARHGAP31 ARHGAP4 ARHGAP45 ARHGAP9 ARHGDIB ARHGEF1 ARHGEF18 ARHGEF6 ARID2 ARMH3 ARPC1B ARPC2 ARPC3 ARPC4 ARPC5 ARRB2 ARSB ASAP1 ASPM ATG3 ATG4C ATG7 ATM ATP13A1 ATP2A3 ATP6V0D2 ATP6V1A ATP6V1B2 ATP6V1E1 ATP6V1F ATP6V1G1 ATP6V1H AVEN B2M B3GALT6 BACC1 BAX BGN BIN1 BIN2 BLNK BMP2K BORCS6 BPIFA1 BPIFB1 BRK1 BST1 BTK BTN3A1 BTN3A3 C11orf96 C1QB C1RL C5AR1 C7 CA3 CACNA2D1 CALCRL CALHM5 CAPG CAPZA1 CAPZB CARD16 CARD8 CARD9 CASKIN2 CASP1 CASP10 CAV1 CAV2 CAVIN1 CAVIN3 CCDC50 CCDC88A CCDC88B CCDC92 CCL18 CCL21 CCL5 CCN5 CCR1 CD14 CD163 CD163L1 CD180 CD2 CD209 CD247 CD300LF CD302 CD33 CD34 CD38 CD3E CD4 CD40 CD44 CD48 CD5 CD53 CD59 CD6 CD72 CD74 CD79A CD81 CD84 CD8A CD99 CDH11 CDH13 CDK6 CDKN1B CDKN2C CELF2 CEMIP CEP128 CEP135 CEP192 CES1 CFD CFHR1 CFHR5 CFP CGAS CHIT1 CHRDL1 CHST12 CHST14 CLC CLEC14A CLIC2 CLIC5 CLU CMA1 CMTM6 CNRIP1 COL10A1 COL14A1 COL15A1 COL16A1 COL1A1 COL3A1 COL4A1 COL4A3 COL4A4 COL4A5 COL6A1 COL6A2 COL6A3 COL6A5 COL6A6 COL8A1 COLEC12 COMMD4 COPZ2 CORO1A CORO2B CORO7 COTL1 COX7A1 CPA3 CPM CPXM1 CPZ CR1 CR2 CRACD CRLF3 CRTAC1 CRTC3 CRYAB CRYZL1 CSF1R CSF2RA CSGALNACT2 CSK CSTA CTSB CTSD CTSG CTSK CTSL CTSS CTSZ CUTC CWF19L1 CXCL12 CXCL13 CXCL17 CXXC1 CYBA CYBB CYBRD1 CYFIP1 CYGB CYLD CYP1B1 CYP27A1 CYP4F3 CYP7B1 CYRIA CYRIB CYTH1 CYTH4 DAB2 DAPP1 DBNL DCN DCTN3 DDAH2 DEF6 DENND1B DENND1C DENND4A DENND4B DERL3 DES DGKA DGKZ DHRS9 DICER1 DIPK1A DKK2 DMXL1 DMXL2 DNAJB11 DNAJC13 DOCK10 DOCK11 DOCK2 DOCK4 DOCK8 DOK2 DOK3 DPEP1 DPYSL2 DUSP22 E2F4 ECHDC1 EFR3A EGFL7 EHD1 EHD2 EHD3 EHD4 EIF4E3 ELAPOR2 ELF1 ELL ELMO1 ELMO2 ELN EMB EMILIN1 EMILIN2 EML3 EMP3 ENTPD1 EPB41L2 EPG5 EPS15 EPS15L1 EPX ERICH5 ESYT1 EVA1A EVI2B EVI5 EVL EXT2 F13A1 FABP4 FABP5 FAM162B FAR1 FAS FAT4 FBH1 FBLN1 FBLN2 FBLN5 FBN1 FCER1G FCGR1A FCGR2A FCGR2B FCGRT FCHO2 FCHSD2 FCRL5 FDX1 FECH FERMT2 FERMT3 FES FGD2 FGD3 FGD5 FGF2 FGL2 FHL1 FHL5 FKBP11 FKBP15 FKBP5 FMNL1 FMNL3 FMO3 FNBP1 FOLR2 FOXO1 FRZB FTH1 FTL FUOM FYB1 GABARAP GABPB1 GAL3ST4 GAS7 GATD1 GBP1 GBP4 GBP5 GBP7 GDF10 GET3 GFOD2 GGT5 GIMAP1 GIMAP1-GIMAP5 GIMAP2 GIMAP4 GIMAP7 GIMAP8 GIT2 GLIPR1 GLIPR2 GLRX GLT8D2 GM2A GMFG GMIP GNA13 GNAI2 GNAI3 GNB4 GNG10 GNG2 GNG5 GNG7 GNPDA1 GPNMB GPRIN3 GPSM3 GPX3 GRAP GRAP2 GRB2 GRK2 GRK6 GRN GSN GSTM2 GTF2H4 GUCY1A1 GUCY1B1 GXYLT2 GYG1 GYPC GZMA GZMH GZMK GZMM H1-10 H1-2 H1-3 H1-4 H1-5 H2AZ2 H3-3B H3-7 H3C13 HAAO HAVCR2 HCK HCLS1 HDHD2 HGF HLA-B HLA-DMA HLA-DMB HLA-DPA1 HLA-DQA2 HLA-DQB1 HLA-DRB1 HLA-E HLA-F HMCN1 HMGB2 HMGN4 HMOX1 HPF1 HPGDS HSD11B1 HSP90B1 HSPA12A HSPA13 HSPG2 HTRA1 HVCN1 HYCC1 ICAM2 ICAM3 IGLL1 IGLL5 IKZF1 IKZF3 IL16 IL18 IL33 ILK IMPG2 INPP4A INPP5D IQCB1 IQGAP2 IRAG1 IRAG2 IRF2 IRF4 IRF5 ISG20 ITGA1 ITGA4 ITGA9 ITGAL ITGAM ITGAX ITGB2 ITIH2 ITIH5 ITPR1 ITPRIP ITSN1 ITSN2 JAK1 JAK3 JAM3 JCHAIN KANK2 KATNA1 KCNAB2 KCNQ2 KCTD12 KIAA0408 KIAA0930 KIRREL1 KMO KRT6B KYAT1 KYAT3 L3HYPDH LACC1 LACTB LAIR1 LAMA2 LAMA3 LAMA5 LAMB2 LAMB4 LAMP3 LAP3 LBH LCK LCP1 LCP2 LDB3 LECT2 LFNG LGALS9 LGI4 LGMN LHFPL2 LILRB1 LILRB2 LILRB3 LILRB4 LILRB5 LIMD2 LIPA LIPH LITAF LMCD1 LMNB1 LMNB2 LOXL1 LPIN1 LPXN LRCH1 LRCH3 LRCH4 LRP1 LRRC25 LRRC8C LSAMP LSP1 LTBP1 LTBP2 LTBP4 LUM LY75 LYZ MALT1 MAN1A1 MAN2B1 MANEA MAOB MAP4K1 MAPT MARCKS MAST3 MAX MBD1 MBL2 MDP1 ME2 MECP2 MEST METRNL MFAP2 MFAP4 MGAT1 MGMT MGP MICAL1 MIF4GD MINK1 MMP19 MMP2 MMP23B MMP28 MMRN1 MMRN2 MNS1 MOB3A MOXD1 MPEG1 MPP1 MRAS MRC1 MRC2 MRGPRF MS4A1 MS4A6A MSN MSR1 MTAP MTARC2 MTDH MTMR14 MYCBP2 MYH10 MYLK MYO1F MYO1G MYO5A MYO9B MZB1 NAAA NADK NAGK NAIP NCAM2 NCBP2AS2 NCCRP1 NCF2 NCF4 NCKAP1L NCOA7 NDST1 NEBL NECAP2 NEGR1 NEK1 NEXN NFATC1 NFATC2 NFYA NHERF1 NID2 NMT2 NPL NPNT NRAS NRBP1 NRP1 NSMCE3 NUDT18 ODF2 OGN OLFML1 OLFML3 OPTN ORM2 OSBPL11 OSBPL1A OSBPL8 OSCAR OSTF1 P2RX7 PACS1 PAG1 PALM PALM2AKAP2 PAPLN PARP14 PARVB PARVG PCNT PCYOX1L PDCD2 PDCD4 PDGFB PDGFRB PDLIM2 PECAM1 PEPD PEX16 PFN1 PGLYRP2 PGM2 PGM5 PHAF1 PHF1 PHYKPL PI4K2A PI4KA PIAS1 PICALM PIK3AP1 PIK3CD PIK3CG PIK3R1 PILRA PIP4K2A PIP5K1C PKN1 PLA2G15 PLA2G2A PLA2G4C PLA2G7 PLAC9 PLBD2 PLCB2 PLCD1 PLCG2 PLCL2 PLD3 PLD4 PLEK PLEKHA2 PLEKHF2 PLEKHM2 PLEKHO1 PLEKHO2 PLEKHS1 PLVAP PLXNC1 PML PODN POFUT4 POGLUT1 PPM1F PPP1R18 PPP1R21 PPP1R8 PPP1R9B PPP3CB PPP6R1 PRCP PRELP PREX1 PRF1 PRG2 PRG4 PRKACA PRKAR1A PRKAR2B PRKCA PRKCB PRKCD PRKCH PRKCQ PRKG1 PRNP PROC PRSS23 PSAP PSMB10 PSMB9 PSME1 PSTPIP1 PTGDS PTGIS PTGS1 PTK2B PTPN1 PTPN18 PTPN6 PTPN7 PTPRC PTPRCAP PTPRE PVALB PXK PYHIN1 PZP QPCT R3HDM1 RAB29 RAB30 RAB32 RAB37 RAB42 RAB7B RAB8B RABGAP1L RAC2 RAMP2 RAP1A RAP2A RAP2B RAP2C RAPGEF1 RASA2 RASAL3 RASGRP2 RASIP1 RASSF2 RASSF5 RBP5 RCSD1 RECK RENBP RFT1 RFTN1 RGCC RGP1 RGS10 RGS14 RGS19 RHOF RHOG RIN3 RIPOR1 RNASE2 RNASE6 RNASEH2B RNASEH2C RNASEL RNASET2 RNF166 ROCK1 RPL13A RPL19 RPL22L1 RPL32 RPL35 RRAD RRAGA RRAGC RSU1 RTCA RTN1 RUNX3 SAA2-SAA4 SAMD9 SAMHD1 SARDH SARM1 SASH1 SASH3 SCAMP2 SCARB1 SCARF1 SCGB1A1 SCLT1 SCLY SCN7A SDF2L1 SDS SDSL SEC11C SEC22B SELENOK SELENOM SELL SELP SEMA3C SEMA4A SEMA4D SEPTIN1 SEPTIN11 SEPTIN2 SEPTIN4 SEPTIN6 SEPTIN7 SERPINA5 SERPINA6 SERPINB9 SERPINE2 SFTPC SGCB SGCD SGCE SGK3 SGTB SH2D1A SH3BGRL3 SH3BP1 SH3D19 SH3KBP1 SHANK3 SHOC2 SIGLEC1 SIGLEC7 SIK3 SIKE1 SIPA1 SIRPA SKAP1 SKAP2 SLC12A4 SLC25A20 SLC25A42 SLC29A3 SLC31A1 SLC33A1 SLC43A2 SLC66A3 SLCO2B1 SLFN11 SLPI SMAP2 SMC5 SMC6 SMCHD1 SMCO3 SMPD1 SNAP23 SNED1 SNTB2 SNX17 SNX18 SNX2 SNX5 SNX6 SOD2 SOD3 SP110 SP140L SP2 SPCS1 SPCS2 SPCS3 SPG11 SPN SPON1 SPP2 SPRYD3 SRGAP2 SRPX SRR SSC5D ST6GAL1 STAB1 STARD5 STAT4 STAT5A STAT5B STK10 STK4 STON1-GTF2A1L STRADA STRN STX11 STX7 STXBP5 SUN2 SVEP1 SWAP70 SYDE1 SYK SYNE3 SYNJ1 SYNPO SYNPO2 SZRD1 TACC1 TAP2 TAPBP TBC1D10C TBC1D2B TBXAS1 TCAF2 TCN2 TDP1 TECPR1 TECPR2 TECTA TENT5C TERF2 TERF2IP TGFB1 TGM2 THEMIS2 THSD4 THY1 TIA1 TIMP3 TINAGL1 TIPE2 TIPE3 TLN1 TLR7 TLR8 TM6SF1 TMED5 TMEM119 TMEM35B TMOD1 TMOD2 TMT1A TNFAIP2 TNFAIP8 TNFSF13 TNS2 TNS3 TNXB TPK1 TPP1 TPSB2 TPST1 TPST2 TRAF3 TRAF3IP3 TRAFD1 TRANK1 TRPV2 TSC22D4 TSPAN9 TUT1 TWF2 TXNDC5 UACA UAP1L1 UBA7 UBASH3B UBE2B UBE2J1 UBXN6 UNC13D URM1 UTRN UVRAG VAMP5 VAT1 VAV1 VCAM1 VIM VPS11 VPS18 VPS39 VPS41 VPS8 VRK3 VSIG4 VTN VWF WARS1 WAS WASF2 WDFY4 WDR81 WDR91 WIPF1 WNT2 WNT2B WNT4 WNT7B WNT9A ZAP70 ZC3H12D ZCCHC24 ZEB2 ZFX ZNF706 ZNF865 ZYX ZZEF1
Column: 12276_2024_1320_MOESM2_ESM.xlsx-Table_S9-Unnamed_4

Genes (1211): A1BG A2M AADAC AAMDC ABCA3 ABCA6 ABCA8 ABI2 ABI3BP ABLIM1 ABLIM2 ABLIM3 ACAD11 ACAP2 ACE ACP5 ACTB ACTN4 ACTR8 ADAM10 ADAMTS5 ADAMTSL4 ADAP1 ADD1 ADD2 ADD3 ADH1B ADH5 ADIPOQ ADIRF ADPRH AFAP1L1 AFAP1L2 AFDN AFG2A AFG2B AFM AFMID AGA AGER AGO1 AGO3 AGPAT5 AGRN AGT AHDC1 AHNAK AHSG AHSP AKAP12 AKR7A2 AKT3 ALAD ALB ALDH16A1 ALDH1A1 ALDH1A3 ALDH3A2 ALDH3B1 ALOX15 ALPL ALS2 AMBP AMFR ANG ANGPTL2 ANGPTL4 ANK1 ANK2 ANKRD27 ANO1 ANO6 ANTXR1 ANXA1 ANXA2 ANXA3 ANXA5 ANXA8L1 AOC3 AOX1 AP1S3 AP2A1 AP2S1 APBA1 APBB1 APCS APLP2 APOA1 APOA2 APOA4 APOB APOC1 APOC2 APOC3 APOD APOE APOF APOH APOL1 APOM APP ARAP3 ARG1 ARHGAP18 ARHGAP21 ARHGAP24 ARHGAP29 ARHGAP6 ARHGEF10 ARHGEF10L ARHGEF17 ARHGEF37 ARHGEF40 ARID1B ARL6 ARPIN-AP3S2 ARVCF ASAP2 ASL ASPN ATL3 ATP13A2 ATP13A3 ATRN AZGP1 AZU1 B3GNT9 BBS2 BBS9 BCAM BCAS3 BCHE BCL2L13 BCR BDH2 BGN BIN3 BLVRB BMPR2 BOD1L1 BPGM BST1 BST2 BTD C19orf33 C19orf53 C1QTNF5 C1R C1S C1orf116 C1orf198 C3 C4A C4BPA C4BPB C4B_2 C5 C6 C7 C8A C8B C8G C9 CA1 CA2 CA3 CA4 CA5B CAB39L CACNA2D1 CALCRL CALHM5 CAMKK2 CAND2 CAP2 CAPN2 CAPNS1 CAPS CAPZB CARMIL1 CAT CAV1 CAV2 CAVIN1 CAVIN2 CAVIN3 CC2D1A CCDC102A CCDC117 CCDC9B CCL21 CCN1 CCN2 CCN5 CD101 CD109 CD151 CD248 CD34 CD36 CD47 CD55 CD58 CD59 CD5L CD81 CD82 CD93 CD99 CDC37 CDC42 CDC42BPA CDC42EP1 CDC42EP5 CDH11 CDH13 CDH5 CDIPT CDK14 CDK18 CDK6 CELSR1 CEMIP2 CENPV CES1 CETP CFD CFH CFHR1 CFHR2 CFHR5 CFI CFL2 CFP CGN CHP1 CHRDL1 CHST12 CHST14 CHST6 CIAO1 CILP2 CIMAP1B CKB CLC CLDN18 CLDN5 CLEC14A CLEC3B CLIC2 CLIC3 CLIC4 CLIC5 CLIP2 CLMN CLSTN1 CLTB CLU CNDP1 CNN1 CNOT12 CNRIP1 COBL COBLL1 COL14A1 COL15A1 COL16A1 COL18A1 COL1A1 COL1A2 COL21A1 COL4A1 COL4A2 COL4A3 COL4A4 COL4A5 COL5A2 COL5A3 COL6A1 COL6A2 COL6A3 COL6A5 COL6A6 COL8A1 COLEC12 COMT COPS8 CORO1C COX7A1 CPB2 CPN1 CPN2 CPPED1 CPZ CR1 CRIP1 CRIP2 CRISPLD2 CRMP1 CROCC CRTAC1 CRTC1 CRTC3 CRYAB CSPG4 CSRP1 CTBS CTDP1 CTDSP1 CTIF CTNNAL1 CTSF CXCL12 CXCL17 CYB561 CYB5R2 CYB5R3 CYBRD1 CYFIP1 CYGB CYTH3 DAAM1 DAB2IP DACT3 DAG1 DAPK1 DAPK2 DCD DCN DCTN1 DCTN4 DCUN1D3 DDAH1 DDAH2 DEFA4 DENND4A DENND4C DES DHRS11 DHRSX DIAPH2 DIPK2A DKK2 DMD DMTN DNAJA4 DNAL1 DNALI1 DNM1 DNM3 DNMBP DNPEP DOCK1 DOCK4 DOCK6 DOCK9 DPT DPYSL2 DST DTNA DUSP11 DUSP6 DUT DVL3 DYNLT3 DYSF ECM1 ECM2 EDIL3 EEF2K EEPD1 EFEMP1 EFEMP2 EFNB1 EFNB2 EFR3A EGLN2 EHBP1 EHD1 EHD2 EHD3 EHD4 EIF4A2 ELAPOR2 ELMO3 ELMOD2 ELN EMILIN1 EML1 ENAH ENG ENO3 ENPEP ENTPD1 EPB41 EPB41L2 EPB41L3 EPB41L5 EPB42 EPDR1 EPHB4 EPS15L1 EPS8L1 EPX ESAM ESD ESYT2 EVPL EXOC1 EXOC4 EXOC6B EXOC7 EXOC8 EXTL2 F10 F11 F12 F13B F2 F5 F9 FABP4 FABP5 FAM162B FARP1 FBLN1 FBLN2 FBLN5 FBLN7 FBN1 FBN2 FBXO2 FBXO3 FBXO7 FBXW11 FCGRT FCN3 FERMT2 FERRY3 FETUB FGA FGB FGD3 FGD5 FGF2 FGG FGL2 FGR FHL1 FHL5 FHOD1 FILIP1 FILIP1L FKBP1A FKBPL FLII FLNC FLOT1 FLOT2 FMNL3 FOXO3 FRZB FSCN1 FZD1 GAB1 GAL3ST4 GAS7 GATB GC GCLC GDF10 GDPGP1 GIMAP8 GIPC2 GIPC3 GMFB GNA11 GNA12 GNAI1 GNAQ GNAS GNB1 GNG11 GNG12 GPC1 GPD1 GPLD1 GPR39 GPRC5A GPX3 GRN GSTM1 GSTM2 GSTM3 GUCY1A1 GUCY1B1 GULP1 GXYLT2 GYPC GZMH GZMM H1-0 H1-1 H2AX HAAO HAUS5 HBA2 HBB HBD HBG1 HBG2 HBQ1 HBZ HDAC10 HDAC5 HEBP1 HECW2 HGFAC HMCN1 HP HP1BP3 HPGDS HPR HPX HRG HRNR HSPA12A HSPA12B HSPA2 HSPG2 HTRA1 HYI ICAM2 IFNGR1 IFT140 IFT70A IFT81 IGFALS IGFBP6 IGSF3 IL33 ILK INMT INPP1 INPP5A INSR IQGAP1 IQSEC1 IRAG1 IRF7 IRF8 ISYNA1 ITGA1 ITGA2 ITGA2B ITGA3 ITGA6 ITGA7 ITGA8 ITGB1 ITGB3 ITGB4 ITGB5 ITIH1 ITIH2 ITIH3 ITIH4 ITIH5 ITPRID2 ITSN1 JAK1 JAM2 JCAD JCHAIN JPH2 JUND KANK2 KANK3 KBTBD11 KCTD12 KCTD18 KCTD21 KDSR KIAA0408 KIAA1671 KIF1C KIF3B KIF5B KLC4 KLHL11 KLHL42 KLKB1 KNG1 KRIT1 KRT1 KRT10 KRT16 KRT4 KRT5 KRT7 KRT9 L3HYPDH LAMA2 LAMA3 LAMA4 LAMA5 LAMB1 LAMB2 LAMB3 LAMB4 LAMC1 LAMC2 LAMC3 LAMP3 LANCL1 LARP1B LBP LDB3 LDLR LDLRAP1 LECT2 LFNG LGALS1 LGALS3 LGALS7B LGALSL LGI4 LHFPL2 LILRB5 LIMA1 LIMCH1 LIMS1 LIMS2 LIMS4 LITAF LIX1L LLGL1 LLGL2 LMCD1 LMNA LMO7 LMOD1 LOXL1 LPCAT2 LPP LRCH3 LRG1 LRP1 LRP10 LRRC17 LRRC45 LRRC57 LRRC8A LRRC8E LSAMP LTBP1 LTBP4 LUM LXN LYRM1 LYVE1 LYZ LZIC LZTR1 MAB21L4 MACF1 MAFF MAFG MAGI1 MAGI3 MAMDC2 MAN2C1 MAOB MAP2 MAP3K20 MAP3K3 MAP4K3 MAP4K4 MAPK3 MARCKS MASP2 MATN2 MB MCAM MCEMP1 MDH1 MEF2D MEGF6 METRNL MFAP2 MFAP4 MFAP5 MFGE8 MGP MICAL3 MICALL1 MIEN1 MIER1 MINDY2 MISP3 MME MMP19 MMP2 MMP23B MMP28 MMP9 MMRN1 MMRN2 MOB2 MOXD1 MPDZ MPRIP MRAS MRC1 MRC2 MRGPRF MSLN MSRB3 MST1 MST1R MTARC2 MTMR2 MTOR MVB12B MXRA8 MYH10 MYH11 MYH14 MYH9 MYL12B MYL6B MYLK MYO1B MYO1C MYO1D MYO5B NAPRT NAT14 NBEAL1 NBL1 NCAM1 NCAM2 NCBP2AS2 NCK2 NCKAP1 NDRG2 NEBL NEDD4 NEDD4L NEGR1 NEK7 NEMP1 NES NEXN NFIA NFIB NFIX NFKBIE NHERF2 NHSL3 NID1 NID2 NME7 NOSTRIN NOTCH3 NPNT NPTN NQO2 NR2C2AP NRP1 NTAN1 NTN4 NUDT2 NUMB NUMBL NUTF2 OAF OGN OLFML1 OLFML3 ORM1 ORM2 OSBP2 OSBPL1A OXR1 PACSIN2 PAFAH1B1 PAK4 PALD1 PALM PALM2AKAP2 PALMD PALS1 PAN3 PANK2 PARD3B PARD6B PARVA PATJ PCDH1 PCDHGC3 PCOLCE PCYOX1 PDAP1 PDE5A PDGFB PDGFRB PDLIM1 PDLIM2 PEAK1 PECAM1 PECR PEPD PEX5 PF4 PGGT1B PGLYRP2 PGM1 PGM5 PHACTR2 PHF14 PHLDB1 PHLDB2 PI4KA PIAS4 PIBF1 PICALM PILRA PIN1 PIP4K2B PKD2 PKLR PKN1 PKN2 PKP4 PLA2G2A PLAT PLCB1 PLCB4 PLCD1 PLEC PLEKHA5 PLEKHH2 PLEKHM1 PLG PLP2 PLPP2 PLPP3 PLSCR3 PLSCR4 PLVAP PLXDC2 PLXNA1 PLXNB2 PLXND1 PNPLA6 PODN PODXL PON1 PPBP PPDPF PPFIBP1 PPL PPM1F PPP1R12B PPP1R12C PPP1R13L PPP1R14A PPP1R2 PPP1R9B PPP2R2D PPP2R3A PPP2R5A PPP3CA PPP3CC PPP3R1 PRDX2 PRELP PREP PRF1 PRG2 PRG3 PRG4 PRKAR1B PRKAR2B PRKCZ PRKG1 PROC PROS1 PRSS23 PRX PRXL2B PSMB6 PSMF1 PTGDS PTGFRN PTGIS PTGS1 PTN PTPN12 PTPN3 PTPRA PTPRG PTPRK PTPRM PXDC1 PYGM QDPR QKI RAB11FIP5 RAB23 RAB32 RAB37 RAB8A RAD23A RALA RAMP2 RANBP10 RAP1A RAP2A RAPGEF2 RARRES2 RASA3 RASAL2 RASIP1 RBMS1 RBP1 RBP4 RDX RECK REEP3 RELCH REPS1 RETREG2 RFTN1 RGCC RGL2 RGN RHAG RHBDD1 RHBDF1 RHD RHOB RHOC RILPL2 RINT1 RIPOR1 RIT1 RNASE3 RNASE4 RNF123 RNF135 RNF7 RNH1 ROCK1 ROCK2 RRAGB RRAS RRAS2 RSU1 RTN1 RTN4IP1 S100A10 S100A3 S100A4 S1PR2 SAA2-SAA4 SACK1G SBF1 SBF2 SBSPON SCAPER SCARF2 SCEL SCGB1A1 SCN7A SCOC SCRN2 SCUBE3 SDC2 SEC14L4 SELENOP SELP SEMA3B SENP6 SEPTIN10 SEPTIN11 SEPTIN2 SEPTIN4 SERINC3 SERINC5 SERPINA1 SERPINA10 SERPINA3 SERPINA4 SERPINA5 SERPINA6 SERPINA7 SERPINB6 SERPINB8 SERPINC1 SERPIND1 SERPINF1 SERPINF2 SERPING1 SESTD1 SETX SFTPC SGCB SGCD SH2B1 SH3BP2 SH3D19 SH3GL1 SHANK3 SHBG SHROOM3 SIRT2 SLC25A24 SLC27A1 SLC30A1 SLC35F6 SLC43A3 SLC4A1 SLCO2A1 SLCO3A1 SLIT2 SLIT3 SLK SLMAP SLPI SMAD3 SMTN SNCA SNCG SNX1 SNX33 SNX8 SOD3 SORBS1 SORBS2 SORBS3 SPACA9 SPARCL1 SPATA18 SPECC1 SPECC1L SPG11 SPON1 SPP2 SPTA1 SPTAN1 SPTB SPTBN1 SRBD1 SRGAP1 SRI SRPX SRPX2 SSC5D STAB1 STAM STARD7 STAT6 STEAP2 STK38 STK38L STOM STON1-GTF2A1L STRN4 STX11 STX2 STX3 STXBP3 STXBP6 SULT1A1 SULT1A4 SULT1B1 SULT2B1 SUN1 SUN2 SUSD2 SVIP SYNE2 SYNE3 SYNM SYNPO SYNPO2 SYTL2 SYTL4 TACSTD2 TANC1 TANGO2 TBC1D1 TBC1D17 TBC1D22A TBC1D4 TBCK TCEAL3 TCF12 TF TFPI TGFB1I1 TGM2 THBD THSD4 TIMP3 TINAGL1 TIPE3 TJP1 TJP2 TLN1 TLN2 TLR3 TMEM109 TMEM119 TMEM126B TMEM177 TMEM222 TMEM63A TMEM67 TMOD1 TMOD2 TMOD3 TMT1A TMX4 TNFRSF6B TNFSF10 TNFSF13 TNIP2 TNS1 TNS2 TNXB TOM1L2 TPM2 TPM4 TPPP TPSB2 TRIM29 TRIM5 TRIM56 TRIOBP TRIP10 TRIP6 TRPM4 TRPV2 TRPV4 TSN TSPAN14 TSPAN15 TSPAN9 TTC7A TTC7B TTI2 TTR TUBB4A TUBB6 UACA UBAC1 UBASH3B UBE3A UBXN7 ULK3 UNC13D USP14 USP40 UTRN VAMP3 VAMP5 VANGL1 VASN VASP VAT1 VCL VIM VPS11 VPS33A VSIG2 VSIR VTN VWA1 VWA5A VWF WDFY3 WDR19 WDR7 WDR81 WFS1 WLS WNT11 WNT2 WNT2B WNT7B WNT9A WWTR1 XPC YAP1 YOD1 ZBTB21 ZBTB35 ZEB2 ZFAND2B ZHX3 ZMIZ1 ZNF185 ZNF280D ZNF512 ZNF648 ZNF740 ZNF865 ZYX
Column: 12276_2024_1320_MOESM2_ESM.xlsx-Table_S9-Unnamed_7

Paper: PMC11446976 (part 2 of 4)
